Paper: PMC10273655
Source: Rummagene, which extracts columns of genes from supplementary tables. Genes are given as human symbols even where the study used another organism, and not in the table's order.

Column: 12967_2023_4260_MOESM11_ESM.docx-0-Gene
Caption: focused on the role of radiation-resistance cells in tumor repopulation after radiotherapy (Additional file **11**)  Additional file 11: Table S6. Primer for RT-qPCR, shRNA sequences and antibody information
Genes (5): CENPH GAPDH KCNN4 LGR5 TNS4
